Paper: PMC3418891
Gene lists read by software from the paper's tables and supplementary files (Rummagene). Names were converted to human gene symbols, whatever the organism studied; row order is not kept.

Column: supp_bgs177_Arai_Supplementary_Tables.docx-0-Gene_symbol
Caption: Supplementary Data
Genes (30): ADH1A, AFP, ATG2B, BAZ2B, CCDC141, CERS3, CSRNP3, FGF4, GLIS3, GRM5, GSTM1, GSTT1, INPP4B, KCTD6, LILRA3, MOBP, MRAP, MUC7, MYH8, NCBP3, NPVF, OTOR, PLN, PSG4, RIMBP2, RRH, SIGLEC5, SLF1, TCIM, UGT2B17

Column: supp_bgs177_Arai_Supplementary_Tables.docx-1-Gene_symbol
Caption: Supplementary Data
Genes (696): ABCB4, ACER3, ACMSD, ACO1, ACTA1, ADAM19, ADAMTS1, ADAMTS19, ADAMTS2, ADAMTSL2, ADAMTSL4, ADARB2, ADCK1, ADCY7, ADCYAP1, AEBP1, AHNAK, ALK, ALOX15B, ALX4, AMDHD2, ANKMY1, APOBEC3H, APOE, ARAP1, ARAP3, ARHGAP22, ARHGEF7, ARL14EP, ARL6IP1, ARVCF, ASTN1, ATP2C1, ATP5MF, ATP6V1C2, B3GALT2, B3GAT1, B4GALNT3, B4GALT3, BAIAP3, BARHL2, BATF2, BATF3, BBS1, BCL2L2, BDH2, BDNF, BLOC1S1, BLOC1S2, BMPR1A, BNC1, BOK, BPIFA2, BSN, BTNL8, C1R, C1orf115, C9orf78, CA4, CA7, CABYR, CACFD1, CACNA1D, CACNB4, CALCA, CALM3, CALN1, CAMK1, CAPN9, CARD14, CASKIN2, CAVIN1, CAVIN2, CCDC3, CCER1, CCND2, CCNJ, CCR1, CD300LB, CD34, CD44, CDH1, CDH12, CDH13, CDH7, CDKN1A, CDKN2A, CDKN2B, CDO1, CDX2, CEP68, CFAP52, CFAP91, CHAF1B, CHD8, CHDH, CHGA, CHODL, CHRDL2, CIROZ, CISH, CKAP5, CKB, CLCN1, CLEC2B, CLMP, CNFN, CNOT6, COG2, COL11A1, COL2A1, COL5A3, COPG2, COPRS, CPA5, CPD, CPLX2, CPT1C, CR2, CRABP2, CRCP, CREB3L3, CRYBA2, CSF3, CST4, CST5, CTNNA1, CTNNA2, CTNND1, CTNND2, CTSA, CUX2, CX3CR1, CXCL2, CXCL3, CXCL5, CYB5A, CYB5R1, CYFIP2, CYP1A2, CYP2C9, CYP2F1, CYP3A5, CYRIB, CYTH3, DAB2, DBNDD2, DCBLD2, DDAH1, DDHD1, DELE1, DGKZ, DHDDS, DHX30, DLL3, DLX1, DLX2, DLX5, DNAJC6, DNAJC7, DPH1, DRD1, DUSP26, DYRK3, EDEM1, EDNRB, EFHD1, EFNB3, ELAVL2, ELOVL4, EML2, EML3, ENO3, EPHA10, EPHA3, EPHA7, EPHB2, EPN3, ERCC2, ESPN, EXOC3, EXTL3, EYA1, EYA4, F2R, FAHD2A, FAM13A, FAM177A1, FAM89A, FBLN5, FBXL13, FBXL4, FBXO21, FCGR2A, FCN2, FERD3L, FERRY3, FEZ1, FGF2, FGF3, FGF5, FHIT, FKBP8, FLT3, FOXB1, FOXF2, FSD1L, FSTL5, FTMT, FZD4, G6PC1, GABRA2, GABRA4, GABRG1, GALM, GALNT4, GALNT5, GALNT8, GALP, GALR1, GATA4, GCC1, GCK, GCKR, GCM2, GFPT1, GIMAP1, GIPC1, GJB4, GK2, GLI4, GLRA1, GLRA3, GLTP, GMPPB, GNAS, GNG12, GNG13, GNG4, GNPNAT1, GPC5, GPHN, GPR176, GPR37, GPR4, GPR63, GPX3, GRB10, GRIA1, GRIA2, GRIK1, GRIK3, GRM7, GSC2, GSN, GSTM3, GYPC, H1-7, H2AC11, H2AC13, H2AC6, H2AC8, H2BC9, H3C8, H4C11, H4C6, HAND1, HDAC11, HELZ2, HHEX, HIGD1A, HIPK3, HLA-DMB, HMBOX1, HNRNPL, HOXB13, HS6ST3, HSF4, HSPA12B, HTR2B, HTR5A, HYDIN, IER2, IER3, IFITM1, IFT57, IFT88, IGSF11, IL12RB2, IL36RN, IMMP2L, INF2, INKA2, INPP1, INSL4, INTS14, IRF4, IRF6, IRX4, ISL1, ITGA11, ITGA8, ITGAX, IZUMO2, JAM3, JAZF1, KANK1, KCNA1, KCNA4, KCNB2, KCNC2, KCNC3, KCNE4, KCNH7, KCNH8, KCNJ2, KCNJ8, KCNK10, KCNK12, KCNMB1, KCNN3, KCTD8, KDF1, KIZ, KLF3, KLHL23, KLHL28, KLK10, KLK13, KNL1, KRT23, KRT36, KRT72, KRT82, KRTAP9-4, LAIR2, LAMA3, LAMB1, LAMB2, LCE2B, LGALS7, LGR5, LHFPL5, LHX5, LIN9, LLGL2, LMOD1, LMX1B, LRFN3, LRP12, LRPAP1, LRRC3, LRRTM1, LRSAM1, MAFK, MAMDC2, MAP2K4, MAPK4, MAPK8IP3, MAPKAPK2, MARK4, MAS1L, MATN2, METTL4, MICALL2, MINDY1, MIXL1, MLNR, MLPH, MMP26, MORC1, MOXD1, MPZL2, MRPL41, MRPS2, MSMB, MSX1, MSX2, MT1E, MTF1, MTUS1, MUC13, MXRA7, MYCL, MYH11, MYL2, MYO10, MYO18A, MYOD1, MYRIP, NAALAD2, NACA2, NAT2, NAT8, NBPF3, NDE1, NECAB3, NECTIN2, NELFE, NET1, NEURL1, NEUROD1, NEUROD4, NEUROG1, NF1, NHERF1, NHERF2, NHLH1, NKD1, NMBR, NMNAT2, NMRK2, NNAT, NOL4, NOP53, NOS2, NOVA1, NPBWR1, NPY2R, NRG1, NT5C3B, NT5DC3, NUDT14, NUP155, OAT, OCLN, OR7C2, OSBPL2, OTOP3, OTUB1, OVOL1, P2RY2, PABPC3, PCDH15, PCDH17, PCDH8, PCDHB15, PCDHGB4, PCGF5, PCSK1, PCSK2, PDE4B, PDE6H, PDHX, PDIK1L, PDILT, PDYN, PEX5L, PFN2, PGC, PGR, PHOSPHO1, PIGQ, PIN1, PLA2G4E, PLAAT4, PLCG1, PLD5, PLPPR4, POGLUT1, POLD1, POLE4, POU3F2, PPIC, PPL, PPM1E, PPP1R3B, PRAP1, PRDM12, PRDM14, PROX1, PRRX1, PRUNE2, PSAT1, PSMD2, PTGS2, PTHLH, PTP4A1, PTPRR, PXK, RAB3C, RAB6A, RAD51D, RAPGEF3, RARB, RARRES1, RARRES2, RASAL1, RBFOX1, RBFOX2, RBKS, RBM24, RBMS2, RCSD1, REEP1, RELB, RERG, RHEB, RHOBTB1, RHOQ, RHPN2, RIMBP2, RIT1, RMDN3, RNF135, RNF26, RNFT2, ROPN1L, RORA, RPH3A, RPS8, RRAS, RRAS2, RRM1, RTBDN, RTRAF, RXFP3, S100A13, SAE1, SANBR, SAV1, SCG3, SCN3B, SCPEP1, SCRT2, SDR16C5, SELENOP, SEMA3E, SEMA5A, SERPINE2, SERTAD2, SFRP4, SFRP5, SFXN1, SGK1, SH2B3, SH2D3A, SH3TC2, SHBG, SHLD2, SHOX2, SIGLEC9, SKIC3, SLC15A3, SLC17A4, SLC17A6, SLC17A7, SLC1A2, SLC22A17, SLC25A21, SLC26A5, SLC27A2, SLC2A3, SLC2A7, SLC31A2, SLC35F3, SLC39A7, SLC49A4, SLC5A5, SLC67A1, SLC6A12, SLC6A4, SLC6A5, SLC7A10, SLCO2A1, SLITRK3, SMC6, SMN2, SMO, SMPDL3B, SNAI2, SNCA, SNF8, SNN, SNX2, SNX7, SOAT1, SOFU1, SOSTDC1, SOX9, SPATA46, SPEF1, SPG11, SPIN1, SPTBN2, SRGAP1, SRSF7, SSH3, SSTR2, ST6GALNAC5, ST8SIA1, ST8SIA5, STAC, STEAP3, STEAP4, STK25, STK39, STON1, SULT1B1, SULT1C2, SYT17, TAS2R38, TBC1D23, TBR1, TBX10, TBX5, TCERG1L, TCF4, TCN2, TFAP2A, TGFBR1, TGFBR3, THBS2, THRA, TIMP2, TINAGL1, TKTL2, TLCD4, TLE5, TLR2, TM4SF18, TM4SF4, TM6SF1, TMEM41A, TMEM52B, TMEM59, TMEM74, TMPRSS2, TMT1A, TNFRSF19, TNFRSF8, TNFSF10, TNK2, TPM4, TPRN, TRAF3IP2, TRAM1, TRIM43, TRIM51, TRIM58, TRIM62, TRPC6, TRPM3, TTLL11, TTPA, TTPAL, TUT7, TWIST1, U2AF1, UBE2E2, UBE2F, UBE2U, UBE3A, UBE4B, UCHL1, UGGT2, UNC119, UNC13B, UNC5C, USP6NL, VIP, VPS4B, VSNL1, VSX1, VXN, WDR47, WFDC10A, WFDC8, WIF1, WNK2, WT1, XAF1, XYLT1, YWHAH, ZCCHC14, ZGPAT, ZIC1, ZNF134, ZNF154, ZNF177, ZNF217, ZNF222, ZNF232, ZNF285, ZNF324, ZNF35, ZNF385D, ZNF415, ZNF432, ZNF501, ZNF502, ZNF514, ZNF549, ZNF559, ZNF606, ZNF703

Column: supp_bgs177_Arai_Supplementary_Tables.docx-2-Gene_symbol
Caption: Supplementary Data
Genes (6): ARHGAP8, ATXN10, CYP2D6, RIBC2, TEF, TRMU

Column: supp_bgs177_Arai_Supplementary_Tables.docx-7-Gene_symbol
Caption: Supplementary Data
Genes (54): ALKAL1, ASCL2, CALCA, CFAP100, COL2A1, CYP1A1, DAB1, DGKI, DLX5, EPHX3, EYA4, FLT4, FOXF1, FOXF2, FOXL2, GALR1, GCM2, GRM6, H2AC15, H2BC18, H3C4, HAND2, HCN2, HOXD12, HS3ST2, IRF4, KCNG3, KCNH7, LAMP5, LYPD5, MMP25, MYOD1, NKX6-2, PDE4DIP, PHOX2A, POU3F1, PPP1R14A, PRAC1, PROK2, RAX, SLC13A5, SLC26A4, SLC2A14, SLC5A7, SOX14, SOX17, TBX20, TM4SF19, TMEM132D, ZBTB8B, ZFP42, ZIM2, ZNF154, ZNF540

Column: supp_bgs177_Arai_Supplementary_Tables.docx-8-Gene
Caption: Supplementary Data
Genes (5): KCNQ1, SOX17, ZFP42, ZNF154, ZNF540
